Paper: PMC9278751 (part 2 of 3)
Source: Rummagene, which extracts columns of genes from supplementary tables. Genes are given as human symbols even where the study used another organism, and not in the table's order.

Column: pgen.1009814.s002.xlsx-Table_F_BMI_MSGgenes-Gene_symbol
Genes (1748): PACSIN1 POLR3K LMF1 CFAP251 AOC2 ZNF654 CLIP2 GAK RCC1L COMT ERI2 TMEM170A DCUN1D4 GGNBP2 EHBP1 BBOF1 ATF7 ATCAY AMZ2 SLC67A1 CYB561D2 TMEFF2 PTRHD1 CANX DOC2A MKNK2 BMI1 ENTPD6 TK2 CFAP276 STK32C HIP1R LTK TRAPPC1 SPAG6 DDX27 STK11IP RELN B4GALNT3 DNAJC19 CLK2 DNER GSS ATAD3A LBHD2 RHNO1 CFL2 KLC2 RFLNA RNF41 ZMYND10 MMS19 CDC42BPB L3MBTL2 CHTF8 TTC7B CUL7 SLIT2 TADA3 TUB PLD2 PPP4R4 YJEFN3 ZBTB7A LRP5 UBE2B JAKMIP3 SP140 ATRIP SLC29A2 SETDB1 RGS12 WDR6 GOLGA3 HMGCR APMAP FBRS OAS1 ANKRD13A SLC26A8 NOSIP LSM5 TSEN2 MCF2L2 PRRT2 ZER1 PHOSPHO1 PEX6 ELMO2 DHODH BECN1 ETFA SPNS1 DIS3 CLDN11 UBE2G1 FBXL17 ARNT RGS7BP STRBP RFTN2 ZSCAN32 TRIM8 LSM14A RPS10 FCSK APEH VIP IST1 ERCC1 FAM181A GOLM1 PNPO SF3B3 TBC1D7 ABCA3 CYSTM1 ENSA TRAF3 PTCD1 PREX1 PDIA6 ZNF445 DOCK3 SFXN3 SLC39A13 NEURL4 SEPSECS ATP2B2 COQ4 CERS2 HPS4 TP53I3 ASPHD1 BSDC1 UIMC1 SIRT6 CCS CALCOCO2 MDC1 JMJD8 TPD52L2 DNPEP MIB2 TRIP12 B3GNT4 TTLL11 YPEL3 NDUFAF1 BBS1 ELOC ALDOA SNX32 IPCEF1 EMC3 MPV17 KRABD1 DGKZ AMPD2 NOB1 SEC16B GLT8D1 MDK ANKRD10 PXMP4 EPB41L4A PAGR1 SIGIRR FAAP100 SET MPND NEK11 GPR37L1 PCCB ACSS1 ELAVL4 E2F1 FUBP3 PARL CARMIL1 DMPK UNC13A SDCCAG8 YWHAQ NTNG1 PPP2R3A NRN1L SMARCC2 SIK3 CRB1 ATG9A CDC42SE1 CXXC5 NRBP1 PCNX3 B4GALNT4 TRIM73 TMEM178A ANKHD1 MUSTN1 IPO9 ANKRD54 PCBP2 FCHO1 SPATA7 USP33 ISLR2 DIABLO PCSK4 CD151 SUOX SP3 SUGP1 VPS52 PAQR6 UNC79 GPD2 COA8 LGALS1 CSPG5 RABEP2 PRR14 SART1 BLOC1S6 CAMTA2 PLPP4 WDR46 TRAIP PIGU ZNF664 MESD TAOK3 PDZD7 COQ10B CNPPD1 SAMHD1 FANCL ARHGEF7 STAG1 BCKDK NCOR1 DENND2B DYNLRB1 SATB2 FAM219B CPSF6 EXOSC7 TMPO HERC3 C16orf89 DMXL2 DELE1 ZNF286A PPHLN1 LY6E INTS11 RHOA MED15 ASPSCR1 RPTOR EXOC7 NFIX BRWD1 ARFGAP1 NISCH NRG2 SCNM1 TUSC2 SDCBP2 TMEM214 HADHB TERF2 ZNF512 PLSCR3 CAMKV P2RX4 ZKSCAN1 PAK5 PTPDC1 POGZ MLIP SUFU PARD3 BCS1L RHOT2 YEATS2 TMEM63A TACO1 VSTM2B EPHA5 PABPC4 MIGA1 TUBGCP6 PAM16 PRKACB MORF4L1 PLCH2 DHRS11 MROH8 RASSF7 CAMTA1 ACAP3 BDNF ZC3H14 STAT5B POMT1 OGFOD2 CAST HSP90AA1 CISD2 TMEM225B AP2S1 NME6 SHFL NUDT2 SETD5 SEMA3B PTCD3 GMPPA NUP160 CCDC149 FKBP9 FAM177A1 NFIB CCNL2 ERICH1 MOB2 RGL2 SEMA4G EFEMP2 ABRAXAS2 SEPTIN3 PRMT7 MRPL2 BRD8 LRRC1 CHAF1A RUSF1 BCL7C BAG6 GASK1A TUSC3 REXO1 HSD17B12 HHAT UBR2 MLLT10 KLHL24 PLEKHH3 EIF2B5 DDX19B ZC3H3 SHTN1 FPGS TNKS2 EIF3C H2AC6 AFMID SYNCRIP UCKL1 PRRT1 MSANTD3 SPI1 GFM2 RIMS1 ZNF410 SLC38A11 CPNE9 UTP4 SNX6 GOLGA2 TMEM70 TM2D1 ZNF23 CORO1B ENDOV PDE4C MOB4 ATOSA ADAM23 DDB2 TCF3 AMBRA1 NFATC3 ZGPAT NPLOC4 GAA TNNI3K ANKRD6 EIF2B4 TMEM120A CENPO STRIP1 DAXX MANBA NCAN B3GAT1 TAC3 TMEM120B PAH RGS11 MRPL11 DAB2IP SNX17 MINK1 ACACB SCAP EIF2S2 DDX46 PPTC7 TRIM4 RBL2 PGAP3 TTC7A STK16 SLC4A3 PWWP3A PKP4 PSTPIP1 R3HCC1L SUPT6H HYAL3 DNAJC13 MYO5A MRPL20 MEF2B PATJ ZNF287 ABCC10 GNB5 DNM1 TUFM PLK5 IFT81 SEMA6C ZFP64 RPAP2 PRKAG1 ANK3 BCL9L EHMT1 HTT BBLN IMPDH2 RNF111 CKAP5 BPTF ROBO1 GUF1 ITSN2 MATK HRAS MAP3K3 ARL13B SUGP2 SYMPK ACSL6 TNNT2 CADPS THRA NOL10 STX4 ARPC1B SH3BGR SH2B1 NCOA6 ARF3 PIP5KL1 ACSS2 KLHL20 SF3B2 CSNK1E MYEF2 TAMM41 SLC35E2B MRTFA NPAS3 WDR82 PC MICALL2 STIMATE CALB2 PSRC1 EIF3I NUCB2 NEIL1 RGS6 MRPL21 AARSD1 PAN2 TRERF1 TULP3 TMBIM6 MFSD12 SERGEF DNTTIP1 CADPS2 SAP30L ACACA MORN1 FAM120A CALHM2 BEND5 LSM4 FAR1 SAT2 SPDEF HERPUD1 KAT5 AP3D1 KIF9 NTM CLK3 BLTP2 LHX6 ARIH1 SGK3 DDX51 RABL2A MADD LDB3 C12orf76 MMP24 CEP131 ASAH2B CNTNAP1 NEK4 ENTREP3 TMEM235 RERE CPEB3 IQSEC1 PEAK1 COLQ TRAP1 RBM25 USP34 PML HMBS TMEM219 ZNF598 DVL1 MVK PLA2G6 CINP VKORC1 DIS3L VWA1 DST CCDC28B TEAD2 NPAS1 TCAIM CCL4L2 AKT3 EHMT2 FAM219A LZTS2 NINL CCDC148 PLTP ATP2A2 LRTM2 ATG10 NECAB3 JADE2 LIMA1 UQCC1 TRIM16 GGA1 CLN6 UQCC5 DNAJC18 RBMS2 KCNQ2 BTN2A1 NSUN3 L3MBTL1 PYGB KIF22 ATP6V0A2 LRRC27 RNF34 FBXL19 CCDC171 TENM2 SPNS2 USP22 MCRS1 NFATC2IP GMPPB SLC25A22 SLC43A2 INTS14 TCTA SCNN1D PTPMT1 ALDH5A1 GALNT10 MORN4 MICALL1 YBX2 FRY DGKA NRG1 R3HDM2 NOTCH4 FHIT H2AZ2 PNKD AP1G1 SRPRA AGBL5 NHERF2 NEXN PI4KB NBAS MASTL SIPA1 TEX29 MOCS1 PPL SPTBN5 CDC73 SSR2 CFAP119 FBXO36 PTK2B CDK10 CHURC1 TMEM184B HMGCS1 COL16A1 NUP88 NME4 PKD1 NDUFAF6 RUSC1 DPM2 POLR2F ZNF76 AP2A2 HEMK1 ZMAT2 TOMM34 ARL3 ZCCHC9 CTNNA2 PPIP5K2 P4HTM DPP3 PPP2R3C RANGAP1 QPRT SMIM29 UBA7 SLC12A5 RPAIN VRK2 DYNC1I2 ACCS CERT1 STK36 HINFP ZCCHC8 POFUT3 TEX264 UBAP2 TMEM196 NSMF KCNN1 PRKCZ HACL1 CLCN2 SGCB PLB1 NUCLEOLIN KPTN TLCD3B PSD NAA60 SLC25A26 HPS1 ALG3 SMIM18 CGREF1 THYN1 LYSMD2 SFMBT1 SLC5A6 GRID1 VPS33A NT5DC2 SKIC2 MROH1 DYNC2I2 TTC17 ZNF644 FRS3 DDX17 PFDN1 GATAD2A HEXB LYRM2 PARN DNAJC1 IFI44 GET1 SF3B1 PDIA5 ZNF688 REEP2 IFRD2 GAPVD1 DDX19A RBPMS DEAF1 INTS8 ICMT RALYL HSD17B3 RAD23A MMP24OS TBL1XR1 AQP4 PPP6R3 SCN2A WIPF2 CUEDC1 PARP3 EEF1AKMT2 ERBB2 NUMB PLEKHF1 MORN3 STAT2 DENND1A MAPKAPK3 NRXN3 RBFOX3 WIPI1 ASAP3 CNNM2 SNRPC HEATR3 VPS37B TTLL4 NRIP3 DNAJC6 LY6G5C ZNF536 SLC25A27 PTGR3 ATXN2L SGF29 ANKRD52 ENKD1 WWP1 CIMAP3 METTL6 TYRO3 LEPR RCC2 KXD1 AGBL4 CHP1 PCDH17 SEC31B TBC1D10B SLC35G2 EIF4G1 ADCY5 YIF1A PAN3 ECSCR SEC22C RPUSD1 SNX21 TMEM167B SCAPER HVCN1 SEZ6L2 SEMA3F BMPR2 COX14 RNF167 HSD17B6 MLXIP RAP1A REEP1 MUS81 TOP6BL TFEB KTN1 SSH2 BEND6 DENND5A ATP5MF CACNA1A PTPN23 FBXL15 COX4I2 ITGA7 ECE2 CCDC78 SERPING1 PAM MARK4 ABCC5 RNF25 VPS11 PMF1 SLC68A1 MRPS9 SBNO1 TECPR2 RNASEH2C SLC38A10 ZBTB35 GSAP ADCY9 NCKAP5L GNL3 ILRUN PYCR1 ERBB3 MAD1L1 BORCS8 PRPF8 NFKB2 CCDC9 AKIP1 RNF207 MTUS2 KNTC1 VWA5B2 ANKZF1 SETD1A DUS2 MXD4 HYDIN ZNF768 ABHD14A TTLL6 PSAT1 PPRC1 CSTPP1 NOLC1 HIRIP3 POLK LMO3 MAST1 DHRS7B PPP3CA DNASE1 RFT1 CORO1A CSNK1G3 GTF2H3 FBXO2 MAP4 DNALI1 PPFIA4 RAPH1 RPA1 ERP44 PTDSS2 COPE ZNF513 MPPED2 BTN3A3 RPN1 IL17RC HYOU1 NICN1 RASAL2 HAGHL ITGAX USP19 CHRNA4 ARPP21 HMGA1 ITCH TRPV2 CSAD RAP1GAP2 RACGAP1 SGSM2 PDPK1 NDUFAF4 PRSS53 FIBP N4BP2L1 STRADA SLC6A1 BRPF1 RNF157 TPCN2 RBM14 ZNF280D GBF1 PACRG UBE2D3 ACAD8 ZFYVE1 SYTL2 COQ6 SPEG CHGA TNPO2 PITPNM2 ZFYVE27 LMTK1 RIMKLA BAIAP2 PDXDC1 PSMC3 MKS1 UBAP1 SULT1A1 GLS2 SLC24A1 DLG4 TPTE2 SH3GL1 MFSD1 NRXN1 SHISA4 SLC6A17 RNF7 DIPK1A SNX19 FTO PLIN5 SPDL1 ABCG4 ANAPC5 UQCC2 PPP4C DNAJC27 MARK3 OPCML MTIF3 CNOT9 OGA BCL7A CBX7 ADORA1 NT5C2 KARS1 SNX4 ZNF451 SPTAN1 AKTIP WASHC2A LDB2 ST6GALNAC6 STX18 PABPC1L PKIG BSN ADGRB2 TNFRSF14 MED24 C3orf38 EVI5 SEMA4A BAHCC1 CYB561D1 LRRC28 PIP5K1C DHX30 CELF6 TMEFF1 FKBP10 BRINP3 GNPDA2 CCNF SEC14L5 NSG1 HIF1AN GLYR1 CNIH2 GATD1 ZCWPW1 TWF2 DLL3 NTMT1 CELF1 COBLL1 STRADB RHBDL1 PPM1B CASTOR2 UBXN6 ANAPC4 XPO6 ST3GAL2 ARMC2 ZMIZ2 FAM89B SRP19 MPHOSPH9 DRC11 NCOA7 ZSCAN25 POC1B UPF1 PIGK C3orf18 MRPL35 PCSK1 PMM2 ATF6B SLC26A11 FSD1 VPS26B ARHGAP26 CNMD RAPGEF1 CTF1 DAZAP1 CNTN1 BTBD2 FASTKD4 ARMC6 TRMT61B TCF25 CCNL1 KDM3A CHFR SCAMP2 ZMYND8 SREK1IP1 RTBDN TTLL3 IFT20 SENP5 ENC1 AUTS2 RPL22L1 KDM2B CELSR3 SLC25A44 RNF40 COL11A2 ASIC1 EIF1AD RNASEH2B COL20A1 KLC1 SLC27A4 SIL1 TNRC6A ANO10 ARHGEF2 MAP3K11 NOL11 FAAP20 DAP3 MAN2C1 SART3 MFSD2A TAOK2 NADK CERS5 CORO7 DISP3 GLDN SLC2A4RG FUS BTBD7 PLCB4 HOMER3 CASKIN1 WNK2 CCDC34 FNBP4 UBE2Z SULT1A2 HGS GALNT9 PPP1CB SCRN2 L3MBTL3 PHLPP2 MLH1 PDE4B MAP2K1 DTNB ADSL SLC8A2 ZBTB48 LHPP MRPL28 RTN4 SLC38A3 FTSJ3 RSRC2 SLC4A10 AAMP CARNS1 ST13 GFOD2 JAK3 LPAR2 PPIE CEP57L1 HEXD WDR20 ZNF19 TRA2B ACADVL KCNH3 CRLF1 PPP1R12B ANKRD24 XRCC3 ENO3 ABHD17A KIT NAV1 RIMS2 RNPS1 ARPC4 ZNF605 DZIP3 PIDD1 DDX56 PSD2 NPRL2 ODF2 EML2 C15orf40 INO80 GRK4 CCNH KLHDC8B SELENOP CTNNA1 ARVCF KDM1A AK1 NPRL3 ZFYVE21 PIAS4 USP4 PCMTD2 GLB1L3 PDIA2 KAT8 NAA80 SP140L SPAG7 DCLK1 ADGRB1 TLK1 PTPN11 FAM53C ABHD14B FXR1 CHST10 KIAA0319 QRICH1 PCDH7 PARP8 FAM114A2 CLIP1 EDC4 FGF1 ABCC8 QTRT1 SLC8B1 NFE2L1 SNF8 ERAP1 RBM26 TNXB NUPR1 RAC3 PEPD BAIAP2L2 MAST2 DNAJB4 CPEB4 PHF7 ITIH4 LRRC43 ZNF3 INVS HMOX2 REEP3 WSCD2 NOVA2 RAD54B PRORP PPARD MELTF SPATS2 TMOD2 FASN ABCB9 CDK5RAP3 OGFOD3 GMEB2 ARFRP1 PEX16 CRTC1 CEACAM19 ABHD5 MTSS2 PDCD11 ZNF668 BAK1 TNIP2 BOLA2 PREB KCTD13 FNTB DTNA ANK1 PPT2 PLEKHA7 CYP46A1 SLC26A6 ZNF821 MST1 LIMD2 GTF3A REXO5 GOLGA7B CAPN15 PSMD9 ZC3HC1 CPSF4 COPZ2 HSD17B8 VAC14 TRIT1 COMMD3 ICA1L HSPA12A TRAF7 EPS8L2 NOL4 ARHGAP9 WWC1 SEMA6D ZSWIM7 PPM1G CHRD RTEL1 PPM1M CIZ1 MYL6 DDX49 ORC5 PTGR2 PLXNB1 CABLES1 CCDC57 MYH7B SLC25A42 DNAL1 MDN1 GGT7 BMAL1 AS3MT ATP13A1 SLC25A29 RELA PSIP1 MYO19 RMDN1 DOCK4 MSANTD1 SORT1 YWHAB MGST2 TEPSIN TSC2 RNF123 C17orf58 PRKD2 VDAC2 SEPTIN12 ATP2A1 DIAPH1 FANCA NR1H3 TMEM160 MLF1 MIA2 MAX CDK11A BABAM2 DRC12 POLI NCKIPSD SLC25A17 QTMAN ADHFE1 SGSM3 DDX55 CDIPT NR2E1 SPCS1 THSD1 MAPK3 DCUN1D3 NSRP1 NFKB1 CAMKK2 NLGN2 SEMA3G FUBP1 MCFD2 PHRF1 SENP2 LUC7L VIRMA MRM2 PTPN12 MAST3 MEGF11 EFR3B NEBL ANKS3 MRRF NEU1 POC1A TPCN1 MYO7A ENPP5 MSL1 FBF1 SLC25A25 CSNK1D ANAPC7 CUL9 FAM237A TMUB2 TRMT61A GLB1L NRSN1 RND2 IKBIP TMEM130 APAF1 LY6H LMNA C5orf34 DCAF17 NMRK1 ALAS1 VPS4A TEAD3 DNMT3A PGPEP1 NAGA PI4K2A BTN3A2 GTPBP1 BRMS1 VIPR1 GLYCTK CHID1 ACP2 MACF1 ACER3 MSI2 DHX38 CREBBP PBRM1 RNF20 ZNF764 IFNAR1 ANKS1B MAU2 ZFYVE28 MAPK9 RBM6 STRN4 IGFL4 POM121 EIF5 ACY1 NFAT5 ELN PIP5K1A PROS1 ANKRD26 SRCAP TBC1D24 ZFR2 ELP6 PLCD4 CCZ1 TNFAIP2 NQO1 MANBAL RASGRF1 LZTFL1 IK P4HB BUD31 KAT2B BANF1 DENR PPP1R37 GRK2 CCDC188 TTC19 ZNF506 GPS2 RIN1 MAP6D1 KCNIP2 TMEM39B FMNL3 GIT1 AASS DPYSL4 SHMT2 IL34 ZDHHC24 UBR7 HEXA ZC3H4 RILPL1 DAAM2 QPCTL RASAL1 RFC2 LCMT1 CCDC137 GTF2IRD1 ST6GALNAC4 PLA1A CAD GTF2I LYL1 PMPCB CAMK2B APC AFF3 CLN3 ACADSB CNPY3 PICK1 INPP5B TXNL4B RIC8B NCOA1 GCAT ZSCAN26 CACNG3 RAB40C CREB1 CRYZ RPS6KA5 PCBP4 ZNHIT3 RNF214 ARHGAP1 TMOD3 SYNGR3 GDPD3 ME3 TMEM11 SIRT7 STAC3 CYBC1 PARP6 MON1A CCDC92 ALYREF DNAH1 ZNF789 EIF3B ATP2B1 PIK3C3 TRPC4AP MAK16 PTPRD SEMA6B MGLL TMEM9B ZNF771 LDLRAD4 CHKA DCUN1D5 TCTN1 SERPINF1 UBN1 LCAT PPP2R5C ATG13 STAB1 PRUNE1 PA2G4 PHKG2 ARFGAP2 VHL HDGFL2 ANKRD13B FAM193A NPAS2 MCAM DDX42 CCDC124 SMARCA5 FKBP8 CCDC88A STAU1 ST6GALNAC5 RBM5 SMG5 DOCK9 WDR24 HARS1 NKTR GRIA1 PICALM TRDN DESI1 BMPR1A FTCDNL1 NSA2 KLC4 IGHMBP2 RANBP1 ITFG2 PRDM4 ARMH3 TRRAP WWP2 ACAA1 CARF PSMG1 TP53INP2 TSPAN4 ORAI3 FOXP1 ABHD12 MCC GON4L MCM3 ARHGAP17 LAMTOR2 ADCY3 FRMPD1 PHF1 HPCAL4 FRS2 TM6SF2 SNX3 NOXA1 RPLP2 EHBP1L1 CFAP74 ZNF839 ALKBH3 GPAA1 ORMDL3 DPH1 GMIP TSPOAP1 SH3BP2 FAF1 PRKCD METTL8 ACP6 MRPL3 ASXL1 EPHX4 GLMN DARS2 YAF2 DHX36 MAP4K4 ISYNA1 RPH3A DERL2 DRC10 TMEM39A WDR37 ASPH CCZ1B TRAPPC14 SNRNP35 CDK11B PTPRN SLC11A1 SLC43A1 CERCAM PHB1 RAB3A CACNA2D2 CLASRP VPS36 AP2M1 KIF1C POC5 GRIK2 RALY ZNF385A MFAP3 PRPF40B IDUA SARNP SYNGAP1 PRDM8 BCL11A STYXL1 SULT4A1 SQOR SMAD3 RASA1 ACAD11 ERCC2 ZNF232 SIRT5 RRP9 UBE2E3 MAP2K3 USP46 SSBP4 TUBG2 SMARCC1 SIPA1L1 TUBA4A CLCN3 RBM4 MOK PLA2G4B RAB40B ANKRD28 WBP1L UNC93B1 NME5 STOML1 ARFGEF2 ABTB3 CHMP3 COG4 KHK ANKS1A CKMT2 SLC75A1 SUPT7L ADAM15 RAB5B TANGO2 RTF1 PDLIM5 POLL NSD1 TIPE2 MYO18A SAR1B RNPEP INO80E NBPF1 YEATS4 MAPK6 TCTN2 YME1L1 TNRC6C RNF10 GIT2 RALGAPA1 ROBO2 APC2 HGSNAT RPGRIP1L SCG3 SCUBE2 RNF103 TBC1D5 GAS7 BAP1 DGLUCY TFDP2 LEMD2 DDX6 KRABD5 RRN3 RNF213 SSBP2 USP47 RIT1 MTCH2 DPEP2 MED30 HNRNPA1 ZNF589 CAMK1G METTL16 RANBP17 KDM3B RNH1 CENATAC ORMDL2 SYNE1 SLX4 GRN GPS1 EXD3 FBRSL1 ANKRD18B SLC30A3 NOP14 INTS1 MAD2L2 MGST1 LYNX1 MVP POLR3A TM9SF4 USP12 EEIG1 ATXN1L EAPP MAZ IP6K1 PMS2 IRF7 PSMD4 FAM234A SP110 PIK3R2 DALRD3 PDPR TSR1 PHLDB1 TSNARE1 MAP2K5 ZNF655 PRKD1 MAGI2 DOCK5 PAPLN RIT2 GLE1 AZI2 THUMPD3 CACNA1C

Column: pgen.1009814.s002.xlsx-Table_G_BP_MSGgenes-ENSEMBLE_ID; pgen.1009814.s002.xlsx-Table_G_BP_MSGgenes-Gene_symbol
Genes (67): NT5DC2 CYP46A1 SEMA4C SLC29A2 DPP3 ABHD14A SPTBN2 BEST1 SAXO4 GATAD2A KLC2 EIF2B4 SDHAF2 NCAN TRPC4AP GTF3C2 RIMS4 ZNF506 DNAH1 PHF7 PELI3 NISCH STAB1 RALY GSS SORBS3 RBM4 PBRM1 SPCS1 RFXANK BBS1 SLPI IFT172 NT5C2 CIAO1 RND1 RIN1 GLT8D1 PIGU TRANK1 SPATA20 GOLGA4 NME1 SPAG9 MRPL11 EPS15 RASGRP1 B3GAT1 DDX49 ADIPOR2 FADS3 CNIH2 SNX17 ZDHHC24 L3MBTL2 LUC7L3 RBM14 COPE SCRT1 SLC25A42 PLEKHO1 ADGRA2 GGT7 SEMA3G ACY1 GNL3 FDPS

Column: pgen.1009814.s002.xlsx-Table_H_HDL_MSGgenes-ENSEMBLE_ID
Genes (159): SLC7A6OS AFF1 TCTN2 OGFOD1 ABCA1 E2F4 PPIE BUD13 MSL1 R3HDM2 ENKD1 ACACB PSKH1 PSMC3 MADD ATP6V1B2 MYO5B MINDY2 ATP6V0D1 KCTD10 CFAP53 MTCH2 ACD MATCAP1 NR1H3 NOL3 ATG13 DUS2 INTS10 ARHGAP1 CSTPP1 ADAM10 RILPL1 MACF1 BBS2 PCIF1 MED24 ATXN7L2 TMEM138 PLA2G15 ABCA9 RIPOR1 GFOD2 FADS1 ZFP90 DGKZ RGL3 ALKBH2 PACSIN3 TSNAXIP1 GSDMB CASC3 RAPGEFL1 STAC2 GEMIN7 SNRPC CYB561A3 USP30 PHAF1 AMBRA1 NCOR2 PCSK7 BAZ1B ACP2 AMPD2 RELB FNBP4 TPPP3 SPI1 RNF214 ZPR1 FADS2 CWC25 PARD6A SIDT2 ACAA2 SMARCA4 C16orf86 MARS1 DOCK6 MT1E CCDC92 FHOD1 GIT2 BLTP3A SLTM SIK3 SLC39A13 NDUFA7 METTL1 UBE3B CES4A ATP23 NRN1L BCL7B MLXIPL SLC12A4 PLXDC1 ZFAND4 CEP164 COG2 STARD3 DDB2 PLTP ZDHHC1 SNRNP35 EXOC3L1 PTPRJ SLC9A5 CPSF7 SLC7A6 MED1 RANBP10 CTCF PPP1R1B ARFGAP2 ECHDC1 EDC4 DPEP2 PABPC4 SBNO1 MVK MBD1 NSUN5 TCHP INCENP PSMB10 MT1G ORMDL3 LPL ATP6V0A2 CCDC159 RAB3IL1 TMED5 FBXL20 CDK12 LCAT SAXO4 THRA COBLL1 MAPK10 NUP160 LZTS1 RNF111 CACNB1 TMEM208 CELF1 MDK CD40 GPN2 BUD23 TRIT1 NDUFS3 PLEKHG4 ERBB2 NUDC DHX37 ABCA8 PGAP3

Column: pgen.1009814.s002.xlsx-Table_H_HDL_MSGgenes-Gene_symbol
Genes (159): ACP2 SLC7A6OS PLXDC1 CDK12 USP30 ACACB ATG13 TCTN2 MACF1 TMED5 NOL3 ZPR1 R3HDM2 RANBP10 PPIE LZTS1 MT1E PTPRJ MT1G TCHP PSMB10 NRN1L ABCA8 EDC4 ACAA2 MED24 MYO5B MATCAP1 TSNAXIP1 FADS2 CD40 ALKBH2 FBXL20 SLTM E2F4 BBS2 ABCA1 THRA ERBB2 CELF1 CYB561A3 MAPK10 OGFOD1 ATP6V0A2 DUS2 FADS1 RNF111 RNF214 SLC7A6 ABCA9 PGAP3 PSKH1 RAB3IL1 RILPL1 RELB CACNB1 NDUFS3 STARD3 ARFGAP2 ARHGAP1 TMEM138 BLTP3A CFAP53 PABPC4 CTCF ATP6V0D1 PSMC3 UBE3B PACSIN3 CES4A KCTD10 ACD GEMIN7 RGL3 SAXO4 MBD1 STAC2 LPL SNRPC PCSK7 MSL1 TMEM208 SLC39A13 BCL7B SLC12A4 DHX37 CPSF7 DDB2 DPEP2 GPN2 GSDMB NUP160 CCDC159 METTL1 FHOD1 AMBRA1 RIPOR1 MED1 PLA2G15 MTCH2 CSTPP1 CASC3 ZFAND4 ORMDL3 AFF1 ZDHHC1 SMARCA4 ZFP90 NDUFA7 SIK3 PLTP EXOC3L1 ATP6V1B2 SIDT2 SNRNP35 ECHDC1 NR1H3 NUDC DOCK6 COBLL1 TPPP3 MINDY2 COG2 CWC25 MLXIPL C16orf86 TRIT1 PLEKHG4 ATXN7L2 NSUN5 FNBP4 PARD6A CEP164 MVK RAPGEFL1 ENKD1 ATP23 RFLNA CCDC92 GFOD2 NCOR2 INCENP LCAT PHAF1 ADAM10 SPI1 AMPD2 BUD23 MDK MADD DGKZ SLC9A5 BAZ1B BUD13 PCIF1 SBNO1 INTS10 PPP1R1B GIT2

Column: pgen.1009814.s002.xlsx-Table_I_MDD_MSGgenes-ENSEMBLE_ID; pgen.1009814.s002.xlsx-Table_I_MDD_MSGgenes-Gene_symbol
Genes (23): LSM2 FLOT1 BTN3A3 NELFE ZSCAN12 ZSCAN23 PRRC2A VARS2 SKIC2 C2 PGBD1 GTF2H4 PSD RARB ZSCAN31 MDC1 C6orf136 BTN2A2 LBHD2 LRFN5 AFAP1 ZSCAN16 ZSCAN26

Column: pgen.1009814.s002.xlsx-Table_J_ANM_MSGgenes-ENSEMBLE_ID; pgen.1009814.s002.xlsx-Table_J_ANM_MSGgenes-Gene_symbol
Genes (220): TSPAN5 TUBG2 BAG6 DDX39B TCF25 NRBP1 CWF19L1 ACBD6 NDUFAF1 PITPNM2 CHRD DDAH2 SGCB PRRC2A VPS9D1 SLC4A1AP WHR1 LSM1 ASH2L MED24 RBM5 MAPKBP1 CARF WBP4 PNKP TMEM214 MXD3 SKIC2 HERC4 ERBB2 MPV17 SLC5A6 MVD RNASE1 DBNDD1 ABRAXAS1 COPS4 PMM2 WDR18 CNOT8 STARD3 CCDC106 MRPL33 GTF3C2 FAAH RILPL1 TSPAN17 ERLIN1 DRC4 VWA7 DDHD2 PTBP1 DEF8 PREB ATF6B NAGLU RTF1 ANKRD11 IFT172 EPN1 TNNT1 PGAP3 FAF2 CHP1 AP4M1 PDLIM7 LSM2 CDK12 DHX8 KMT5A IFRD2 ZNF513 NBR1 PICK1 CBY1 CBX7 STX6 MKNK1 FNDC4 VPS37B PPT2 NDUFB8 PLXDC1 CHGB FRYL APEH RPAP1 PRMT1 EIF2B4 PPP1R12C LIN54 NOTCH4 JMJD7 AOC3 CRLS1 CASC3 PIEZO1 INO80 ARFGAP1 COQ2 FBXL20 C2 GPANK1 HSPBP1 NUSAP1 POLG SLCO4A1 MPHOSPH9 VARS1 CSNK1E AGBL5 PIP4K2B MED1 OCIAD2 GORASP2 PLA2G4B CHCHD6 DDX55 PDE8A ADGRA2 TUBG1 PLPP5 DXO GTPBP1 ZNF581 LRPPRC RIGI PIH1D1 NSD3 MRPS18C BCL2L12 BECN1 NIPSNAP2 SBNO1 BICRA MTRFR CFD PTGES3L ZC3H18 TNXB PPP2R3A CYP20A1 RRAGC GRK6 PIK3R3 PLA2G6 PLEKHH3 PEX11A OCIAD1 GSDMB U2AF2 MACF1 SUN2 ABHD16A GPSM3 TDRD3 FLT3LG TLK1 ZNF579 BRF2 SBNO2 NEU1 EZH1 RNF123 DNAJC17 CNTNAP1 ZXDC MED15 ZNF276 EHMT2 MRPL22 SUMO1 SSC5D FAM193B UIMC1 DNAL4 NUP88 RBMS2 CAD KMT5C ZNF512 STAT5B ABHD1 RAP1GDS1 RNF44 TMEM184B SHLD1 ICA1L MPPED2 BABAM2 YBX3 MGA SUPT7L FGFR1 ZNF346 ZNF91 EGFL8 RARA RPL27 SNX17 DIDO1 NAT14 CDK10 AARSD1 RUNDC1 LAMTOR3 PSPH C19orf25 TRIM54 FSTL3 LTK EMILIN1 HIP1R HELQ COASY OGFR ZNF628 ZFYVE19 OGFOD2 RBKS

Column: pgen.1009814.s002.xlsx-Table_K_NEU_MSGgenes-ENSEMBLE_ID; pgen.1009814.s002.xlsx-Table_K_NEU_MSGgenes-Gene_symbol
Genes (178): PRRC2C TLR4 PEX16 HSDL2 MADD CSF3R XPNPEP3 GRIA1 LIMCH1 APEH CMPK2 FBXL17 DNAJC24 PRSS53 ABCD4 FER FAR1 ITPKB IK ZCCHC14 MAPT TMPRSS5 POLR3F PPP2R2B SEMA3B GOSR2 TCF4 UNG FANCL XRCC6 SIPA1L1 KANSL1 ADAM11 MGAT3 PCLO SYNGAP1 PLEKHM1 ZDHHC5 ALKBH2 NEK9 MED24 DRD2 ANO10 NR4A2 GAB1 RGS7BP CRHR1 SLC39A13 FAM120AOS ZMAT2 CKAP5 MST1 RPS6KL1 RNF40 CASC3 GIT2 ATG13 MMAB DLST PSMC3 CTTNBP2 STK40 ACACB NCAM1 DGKZ RNF103 ARPP21 KAT8 RNPEP SRD5A3 SRCAP RHPN1 PPP2R3A TIMM10 MFAP3 ARB2A TUBGCP6 ORAI3 MTCH2 MBNL2 ACP2 HSD17B6 PDCD11 PACSIN3 PAX6 OSCP1 DDB2 PTPMT1 CSTPP1 STX4 NUP160 TTC12 ANKHD1 USP28 ACYP1 YLPM1 ORC4 CELF1 PHKG2 PMM1 C12orf76 PHF2 SLC38A3 ARHGAP9 LSM10 FMC1 FAM120B ACVR2A CFAP119 MARK4 ZC3H7B ZNF641 PGF RNF123 HTR3B CNNM2 ZNF747 SERPING1 WNK2 ATF4 STK24 PGAP3 CDK12 LRP4 MNMIP1 AREL1 CHMP3 KCTD10 SGSM2 SLC25A17 HMG20A PPP6R2 PSEN2 SLC12A5 NR1H3 MDK ARFGAP2 VRK2 VSIG10 CELF4 GALNT16 L3MBTL2 DDX23 SLC45A1 KDM3A ADGRB1 ARL17A ARHGAP1 NOL4 CELF2 RASA1 HINT3 CIT PRR14 SNCA RBM6 FNBP4 MCRS1 DPH1 RBX1 HEXIM2 PRKD1 EPHX1 RGS6 MSRA GBE1 STAG1 SLC43A3 FAM114A2 ORMDL3 SLC13A3 DOCK3 CDC27 MSL1 PCCB LINGO1 MLH3 COXFA4L2

Column: pgen.1009814.s002.xlsx-Table_L_SU_MSGgenes-ENSEMBLE_ID
Genes (86): STAB1 MAP4K2 HERC6 HLF MARS1 PRUNE1 TMEM214 SF1 CTDSP2 NUDT22 POLR3GL P2RX4 R3HDM2 FDPS IFT172 PREB PLCB3 WDR1 KHK MSTO1 GTF3C2 ATG2A RNF115 MACROD1 NRBP1 GPHRA GPR137 SAC3D1 ZNF512 ESRRA BAD NAALADL1 RASGRP2 SNX17 RBKS CGREF1 SLC5A6 CCDC88B POLR3C HERC3 GCKR SNX15 POM121 ITGA10 TSPAN31 DNAJC4 FERMT3 AGBL5 STIP1 PBRM1 GPN1 CUX2 FNDC4 EIF2B4 CAD TM7SF2 GNL3 TMEM116 NSUN5 MAPKAPK5 ARHGAP9 PKD2 NISCH ABCC10 MPV17 TTC23 BAZ1B TRPT1 TOM1L1 BAP1 ZNF513 METTL1 MEN1 SLC4A1AP SYVN1 ZBTB7B MLXIPL PIAS3 LRP1 ANK3 ABHD1 DCTN2 ABCG2 SUPT7L LIX1L CARMIL1

Column: pgen.1009814.s002.xlsx-Table_L_SU_MSGgenes-Gene_symbol
Genes (85): P2RX4 BAP1 MLXIPL GPN1 GNL3 SYVN1 HLF FDPS KHK RASGRP2 SF1 RNF115 CAD FERMT3 ANK3 BAZ1B TMEM214 ABHD1 MPV17 CUX2 CTDSP2 PIAS3 CARMIL1 SNX15 NISCH TSPAN31 POLR3C ESRRA ZNF512 TRPT1 ABCC10 PREB POLR3GL SUPT7L GTF3C2 ITGA10 PRUNE1 FNDC4 METTL1 SLC4A1AP SAC3D1 BAD ATG2A MAPKAPK5 GPHRA HERC6 ZNF513 AGBL5 NRBP1 LIX1L NSUN5 SLC5A6 TOM1L1 ZBTB7B PLCB3 STIP1 CCDC88B MSTO1 NUDT22 CGREF1 TM7SF2 RBKS POM121 LRP1 TTC23 DCTN2 ARHGAP9 DNAJC4 GPR137 WDR1 MACROD1 EIF2B4 GCKR NAALADL1 TMEM116 SNX17 R3HDM2 ABCG2 MEN1 IFT172 HERC3 STAB1 PKD2 MAP4K2 PBRM1

Column: pgen.1009814.s002.xlsx-Table_M_T2D_MSGgenes-ENSEMBLE_ID
Genes (104): PTPN9 TRAIP PPP1R13L TNXB RBM5 CPEB3 INPPL1 GPSM3 SENP2 COMMD4 THADA TRA2B NPRL2 DHPS CDKAL1 RBM6 SKA2 CABP1 PLEKHA7 TRMT11 MARCHF5 VPS52 WFS1 ECHDC1 SAC3D1 SCAPER ZNF251 CHD9 RECQL4 RGL2 SNX17 BTAF1 ATG16L2 ZNF512 TMBIM4 SNUPN MSRB3 ERLIN1 KCNQ1 RREB1 MAN2B2 ARAP1 FNDC4 DGKG HLA-DMB RBL2 ZMIZ1 SLC33A2 GRB14 TONSL PSTPIP1 HOOK2 MON1A SUGP1 UBA7 LRRC14 MED30 SLC52A2 NICN1 G3BP2 ZNF34 EIF2S2 PSMB9 TMEM41A IFT172 ANKH SMYD2 UBE2E2 MLEC LRPPRC AP3S2 COMMD5 PABPC4 RNF123 MBOAT1 RASA4 COBLL1 IDE TNKS2 MST1 IP6K1 NAP1L4 USP4 MAN2C1 UBE2Q2 PLEKHH2 SSR1 SLC5A6 AKTIP AHCY PPARG ARMC10 HSF1 TSPAN3 TMEM214 ADCY5 SNTA1 EIF2B4 ZFTRAF1 MARK4 SYN2 KIFC2 GMPPB ACACA

Column: pgen.1009814.s002.xlsx-Table_M_T2D_MSGgenes-Gene_symbol
Genes (103): PABPC4 SNX17 CABP1 RGL2 SKA2 USP4 MSRB3 LRPPRC SMYD2 TRA2B HOOK2 DHPS ACACA IP6K1 SCAPER EIF2B4 TONSL NICN1 COBLL1 AP3S2 FNDC4 TRAIP MAN2B2 PLEKHA7 WFS1 NPRL2 GRB14 MLEC SUGP1 ECHDC1 ZNF34 RBM5 CDKAL1 G3BP2 MBOAT1 UBE2Q2 DGKG SAC3D1 IDE AKTIP ATG16L2 NAP1L4 IFT172 ZFTRAF1 TNKS2 COMMD5 GMPPB RNF123 HLA-DMB BTAF1 ERLIN1 KCNQ1 PPARG SLC5A6 SSR1 HSF1 UBA7 LRRC14 ZMIZ1 RECQL4 TMBIM4 PPP1R13L INPPL1 TSPAN3 MAN2C1 GPSM3 SNTA1 RASA4 TMEM41A PLEKHH2 ANKH UBE2E2 ZNF251 MST1 EIF2S2 COMMD4 MARK4 SLC52A2 CHD9 PSTPIP1 CPEB3 VPS52 KIFC2 ARAP1 PSMB9 RBL2 SLC33A2 RREB1 PTPN9 THADA SNUPN SENP2 TNXB AHCY MED30 TMEM214 RBM6 MON1A ARMC10 ZNF512 ADCY5 SYN2 TRMT11

Column: pgen.1009814.s002.xlsx-Table_N_TC_MSGgenes-ENSEMBLE_ID
Genes (201): MARK4 PSMB9 TRAFD1 EDEM2 GYS1 HLA-DRA TMEM216 SIK3 RBM34 CEP250 VARS2 ABHD1 MPV17 TRAPPC6A TMED4 EFCAB13 MROH7 ATG4D DHX38 KEAP1 MICA LDLRAP1 TKFC LDLR ZPR1 GPSM3 PLCG1 TSEN2 YKT6 TRPC4AP EIF6 FADS2 EGFL8 IQSEC1 ZNF653 UPF1 ABHD16A HS1BP3 CLASRP ANAPC5 CCDC159 MRPL33 SLTM AGBL5 NIPSNAP3A CEACAM19 P2RX4 IST1 SYT7 BORCS8 BUD13 NRBP1 RASIP1 TOP1 POP5 LY6G5C SLC22A3 HLA-DQB1 DCPS SMARCA4 C4A ZNF513 CUX2 RPL17 PRKCSH ARMC6 PVR ATXN7L2 CERT1 GMIP HSD17B14 AIF1 HLA-DRB5 MAPKAPK5 SKIC2 PAFAH1B2 CFB DDB1 HOMER3 ERCC2 SNX17 BAG6 HLA-DRB1 ATF6B CEP164 SAPCD1 SDHAF2 VWCE GCKR SNRPC NSMCE2 VARS1 CHD6 RFXANK MKRN2 DHCR24 C6orf136 THADA NECTIN2 TMEM138 PPP1R37 DHODH ERGIC3 CPSF7 RNF10 LPAR2 PRRC2A LPIN3 TM6SF2 PPT2 ATG4C ABCA1 DOCK7 ZNF627 RGL3 PCSK7 MYRF TMEM205 GFM2 GSTM1 COPE FLOT1 HLA-B EIF2B4 CYFIP2 RGL2 H2AZ2 ZHX3 GTF2H4 DOCK6 KANK2 MACO1 ZNF821 C2 MTARC1 IFT172 NOTCH4 NPEPPS ADCK5 KDM2B LST1 HLA-C SLC25A42 SLC39A4 POLK BRD2 GEMIN7 FADS3 TAF11 HMGCR MAU2 VASP GET4 HEXB SLC5A6 MDC1 TMEM116 DSE TMEM161A TNXB CARM1 POC5 ZNF512 RELB PTPN11 RAF1 SUPT7L AMPD2 TAP2 GATAD2A ATAT1 QTRT1 TOMM20 NELFE ILF3 ATP13A1 RNF214 ECSIT EVI5 SUGP2 MAPRE3 DDX39B CLPTM1 NEU1 SLC4A1AP SAXO4 CCHCR1 SUGP1 CAD DNM2 NR2C2AP EPOR SLC44A1 KHK GPANK1 GSTM4 DDAH2 YIPF2 CCM2 WHR1 HLA-DQB2

Column: pgen.1009814.s002.xlsx-Table_N_TC_MSGgenes-Gene_symbol
Genes (201): HLA-DQB1 ATF6B CUX2 RPL17 CLASRP SKIC2 PAFAH1B2 EPOR SYT7 EDEM2 YKT6 LDLRAP1 SLC39A4 WHR1 RBM34 TM6SF2 ZNF512 GSTM1 TAP2 DNM2 TSEN2 EGFL8 SLC4A1AP TRPC4AP NOTCH4 HMGCR CEP164 TKFC MRPL33 CAD HLA-DRA ANAPC5 ATP13A1 GSTM4 PPT2 HEXB DOCK6 PTPN11 BAG6 TMED4 ATXN7L2 IFT172 NSMCE2 H2AZ2 LPAR2 PRRC2A EIF2B4 GEMIN7 ADCK5 KHK SUGP1 SMARCA4 DHODH POP5 SAPCD1 GPANK1 MAPKAPK5 ECSIT HLA-DRB1 SLC22A3 GYS1 PCSK7 FADS2 BORCS8 TMEM138 TMEM116 TAF11 TMEM216 RAF1 P2RX4 NPEPPS TNXB CFB DOCK7 GCKR CHD6 TMEM205 CPSF7 SLC44A1 MROH7 ARMC6 TRAFD1 TRAPPC6A NELFE GPSM3 SLC25A42 YIPF2 ZNF627 DHCR24 LPIN3 PSMB9 DDX39B EVI5 SNX17 KDM2B TOP1 AMPD2 LDLR ERCC2 SLC5A6 VARS2 CCM2 CARM1 PPP1R37 EFCAB13 MEF2B MYRF TOMM20 C4A ERGIC3 ZNF513 SDHAF2 HLA-B C2 NR2C2AP GATAD2A DHX38 IQSEC1 PLCG1 ZNF653 AGBL5 UPF1 HS1BP3 RELB BRD2 SNRPC SAXO4 RNF10 CLPTM1 KEAP1 IST1 LY6G5C HSD17B14 ATG4D KANK2 TMEM161A VWCE NIPSNAP3A SIK3 ILF3 PRKCSH CEP250 CCDC159 DCPS GET4 GFM2 GMIP POC5 ZPR1 MKRN2 ZNF821 SUGP2 DDB1 MAU2 FLOT1 LST1 CCHCR1 MAPRE3 MPV17 GTF2H4 C6orf136 ABCA1 MARK4 HLA-C ABHD16A NRBP1 RNF214 ZHX3 RASIP1 MDC1 HLA-DRB5 SLTM AIF1 ATG4C NEU1 ATAT1 HLA-DQB2 POLK CEACAM19 THADA QTRT1 EIF6 ABHD1 SUPT7L HOMER3 VARS1 MICA VASP RGL3 COPE MACO1 PVR CERT1 RGL2 CYFIP2 FADS3 RFXANK BUD13 DDAH2 DSE NECTIN2

Column: pgen.1009814.s002.xlsx-Table_O_TG_MSGgenes-ENSEMBLE_ID
Genes (143): ABHD11 ATG4C GPN1 SUPT7L ELN PAFAH1B2 USP1 NOTCH4 TIPIN EIF2B4 PPM1G LSM2 VKORC1 MAPDA TBL2 INCENP RBKS CCDC92 DXO TNXB ABHD16A MICA SUGP1 NELFE SLC5A6 POM121 AGPAT1 CPSF7 RELB C6orf136 MAFF RNF214 TMEM216 NECTIN2 BORCS8 AGBL5 TP53BP1 BUD23 GMIP SAXO4 NSMCE2 BAZ1B IFT172 YJEFN3 NR2C2AP PPIP5K1 LZTS1 PLTP ZNF512 TMEM161A GTF3C2 CCHCR1 PATJ PCSK7 SIK3 HLA-B ZPR1 BCL3 VWCE ATRAID MPV17 BUD13 DOCK7 SKIC2 DDAH2 BRD2 SNX17 WHR1 LDAH GPANK1 DAGLA CD40 MAPRE3 EHMT2 ZNF513 PRSS53 VARS2 GTF2H4 PICK1 FADS2 HS1BP3 FLOT1 CEP164 DDR1 HLA-C BCL7B ATP6V1B2 TMEM138 PPP1R37 FUS FNDC4 FADS1 GRB14 ABHD1 UBR1 BACE1 INTS10 MAU2 ATF6B AFF1 LPL METTL1 KHK MED7 COBLL1 BAG6 CAD GEMIN7 FBRS MDC1 STX4 NRBF2 PTPN13 AGER ATP13A1 ERCC2 DDX49 TKFC TCTN2 ZNF101 NRBP1 PBX2 C4orf36 SDHAF2 NSUN5 PPT2 MLXIPL CYB561A3 ARMC6 RFXANK MAP1LC3A SNRNP35 NEIL2 DHX16 CFB DDX39B CGREF1 TMEM214 SAPCD1 SIDT2 PRRC2A SERF2 ATAT1

Column: pgen.1009814.s002.xlsx-Table_O_TG_MSGgenes-Gene_symbol
Genes (144): MEF2B TCTN2 SERF2 CEP164 METTL1 INCENP PTPN13 SUPT7L HLA-B PICK1 GPANK1 CGREF1 MPV17 EHMT2 CD40 ABHD1 LPL ELN NECTIN2 ZNF512 DDAH2 TP53BP1 LSM2 SAPCD1 EIF2B4 TMEM216 INTS10 HS1BP3 USP1 AFF1 CCDC92 PPM1G KHK MAPRE3 GRB14 STX4 BRD2 DXO MDC1 BUD13 TKFC GTF2H4 PPIP5K1 COBLL1 DAGLA DHX16 IFT172 PRSS53 TMEM138 NRBP1 MAU2 MLXIPL ARMC6 HLA-C POM121 TNXB DDX49 ATP13A1 ZPR1 ATAT1 ABHD11 VARS2 CPSF7 ABHD16A BUD23 NR2C2AP AGBL5 CCHCR1 MICA LDAH RNF214 SNX17 SKIC2 DOCK7 WHR1 RBKS SDHAF2 BAZ1B PRRC2A ZNF513 ZNF101 BAG6 RELB SIK3 SLC5A6 PPP1R37 FADS1 BACE1 MAPDA UBR1 MED7 TMEM214 NRBF2 NSUN5 MAP1LC3A RFXANK GTF3C2 FBRS C4orf36 NEIL2 TIPIN NSMCE2 FNDC4 MAFF CYB561A3 VWCE BORCS8 AGER PLTP GMIP ATF6B PPT2 LZTS1 AGPAT1 CAD BCL3 C6orf136 GEMIN7 PATJ TBL2 FADS2 PCSK7 ERCC2 BCL7B DDX39B FUS SNRNP35 SUGP1 DDR1 PBX2 ATG4C CFB FLOT1 TMEM161A PAFAH1B2 NELFE GPN1 NOTCH4 SAXO4 ATRAID SIDT2 ATP6V1B2 YJEFN3 VKORC1
